Paper: PMC6821679
Gene lists read by software from the paper's tables and supplementary files (Rummagene). Names were converted to human gene symbols, whatever the organism studied; row order is not kept.

Column: fonc-09-01089.nxml--Gene_name
Caption: IL2RG, TNNC1, KCNMA1, SERPINE1, TGFBR2, TNC constitute the candidate gene panel for experimental validation (**Table 2**)  Candidate genes differentially expressed between stem and non-stem cell subpopulationsALOX15BFA2HIL2RGTNNC1KCNMA1SERPINE1TGFBR2TNC
Genes (8): ALOX15B TNNC1 IL2RG TGFBR2 SERPINE1 FA2H KCNMA1 TNC

Column: Table_1.XLS-TableS2-Table_S2_Primers_designed_for_each_candidate_gene_and_used_in_qRT-PCR
Caption: negative cell lines were used in this study and cultured under conditions as recommended (**Table S1**)  Click here for additional data file
Genes (14): GAPDH ALOX15B TNC ITPR1 TGFBR2 SERPINE1 ENPP2 FA2H TNNC1 S100A8 WFDC2 KCNMA1 IL2RG ALDH2
